Paper: PMC5699044
Source: Rummagene, which extracts columns of genes from supplementary tables. Genes are given as human symbols even where the study used another organism, and not in the table's order.

Column: pnas.1707658114.sd02.xlsx-Cell_type_specific_overrep-Gene_name
Caption: for median fluorescence intensity and calculated copy numbers per cell can be found in **Dataset S2**
Genes (35): AASDHPPT, ABHD1, BFAR, COL1A1, CRABP2, DDIT4, DNASE1, EPS8L1, EYA2, FNDC3A, FOLR1, GIGYF1, ID4, IDO1, IFT172, KLK10, LAMC2, LGALS1, LRRC42, MFN1, MUC16, MYOF, NLRP2, PEG10, PPIE, PSMG3, PTGFRN, PTPRF, S100A13, SLC34A2, SPON1, SULF1, TSEN34, UBXN1, ZNF217
